Source: Rummagene, which extracts columns of genes from supplementary tables. Genes are given as human symbols even where the study used another organism, and not in the table's order.

Genes (16): DYRK1A, PIK3CA, CRKL, EPHA4, DLG1, CDKN1B, DCLK1, CILK1, ILK, TLK1, EPHB1, YES1, HUNK, PDK1, RELA, KCNH8
Column: v1.xml-Table_1-Gene

Paper: PMC5421398
